Source: Rummagene, which extracts columns of genes from supplementary tables. Genes are given as human symbols even where the study used another organism, and not in the table's order.

Genes (49): NDUFS7, MT-ND3, MT-ND5, MT-ATP6, MYBPC3, SBDS, NAXE, VARS2, NDUFB8, ACAD9, PEX5, TMEM126B, PRF1, CDKL5, SERAC1, CLN3, SCO2, FBXL4, CLPB, OPA1, DMD, EARS2, GFAP, GBE1, COQ8A, CACNA1A, HSD17B4, RRM2B, DLD, SLC19A3, MT-ND1, MTFMT, POLG, PARS2, AIFM1, DYSF, CPS1, ADAR, RARS2, PGAP2, COX10, PC, SLC25A12, PIGN, PDHA1, SCN2A, NDUFS6, NDUFV1, MECP2
Column: 12967_2016_930_MOESM1_ESM.docx-0-WES_result

Paper: PMC4903158
